Paper: PMC4979151
Gene lists read by software from the paper's tables and supplementary files (Rummagene). Names were converted to human gene symbols, whatever the organism studied; row order is not kept.

Column: 12937_2016_Article_194.nxml--Unnamed_0
Caption: molecule expressed on T & NK cells that also acts as a co-stimulatory molecule, CD**4**  Description of the functions of some of the genes in the vitD group as analyzed by PCR array methodAPOA2CCR1CCR2CCR3Expressed on Th1 and Th2 cells, CCR3 plays a role in allergic reactionsCCR4CCR5CD2CD3DCD3GCD40LGPrimarily expressed on activated T cells and regulates B cell function, mediates B-cell proliferation and immunoglobulin class switchingCD81CD81 expression by T cells enhances cognate T–B cell interactions as well as intracellular activation pathways leading to Th2 polarization.CD8BCLEC7ACXCR4Expressed on T and B cells; central role of CXCR4 in confining migrating B cells to the proper target sites or an important role for CXCR4 in regulating homeostasis of B cell compartmentalization and humoral immunity.HDAC4Specific and critical functions in transcriptional regulation & cell cycle progression; have histone and nonhistone protein substratesHDAC5HDAC9HLADRAICOSLGICOS, which is selectively expressed on Th2‐polarized T cells, predominantly enhance Th2 cytokine production, indicating that co‐stimulatory molecules influence the polarization process to Th1 or Th2 phenotypes.IFNGIFNGR1IFNGR2IGBP1IL12RB1(The protein encoded by this gene is a type I transmembrane protein, which acts in signal transduction)IL12RB2IL13IL2IL2RAIRF4KLF6NCK1NCK2SOCS5TLR signals are regulated by molecules such as TOLLIP and SOCS5TGFB1TGF-Beta is a potent immunosuppressor, all immune cell lineages secrete TGF-Beta, it controls the proliferation, differentiation of these cells. Perturbation of TGF-Beta signaling is linked to autoimmunity, inflammation and cancerTLR1They recognize pathogen-associated molecular patterns (PAMPs) that are expressed on infectious agents, and mediate the production of cytokines necessary for the development of effective immunity.TLR2TLR4TLR6TLR9
Genes (5): IL10 IL17A IL2 IL6 LBR

Column: 12937_2016_Article_194.nxml--Gene_symbol
Genes (38): APOA2 CCR1 CCR2 CCR3 CCR4 CCR5 CD2 CD3D CD3G CD40LG CD81 CD8B CLEC7A CXCR4 HDAC4 HDAC5 HDAC9 ICOSLG IFNG IFNGR1 IFNGR2 IGBP1 IL12RB1 IL12RB2 IL13 IL2 IL2RA IRF4 KLF6 NCK1 NCK2 SOCS5 TGFB1 TLR1 TLR2 TLR4 TLR6 TLR9

Column: 12937_2016_194_MOESM1_ESM.docx-2-Gene_Symbol
Genes (20): CD2 CD3D CD3G CD40LG CD81 CD8B CLEC7A CXCR4 HDAC4 IFNG IFNGR1 IFNGR2 IGBP1 IL12RB2 IL2RA IRF4 KLF6 NCK1 NCK2 TGFB1
